Paper: PMC5816366
Gene lists read by software from the paper's tables and supplementary files (Rummagene). Names were converted to human gene symbols, whatever the organism studied; row order is not kept.

Column: 12958_2018_330_MOESM1_ESM.docx-1-Gene
Caption: is a much shorter region, spanning only 320 kilobase pairs [kb]. Unlike in the PAR**1**  Table S1. Table showing prevalence of Yq microdeletions in different countries. Data for different countries were collected form PubMed. Only those articles published in English were considered. The total number of infertile men studied and those having deletions were recorded along with the country. For each country data from different studies were pooled and the percentage estimated. Infertile men could be oligozoospermic or azoospermic men. Table S2. Table enlisting the Genes on the PAR1, PAR2 and NRY of the human Y chromosome. Their location, putative functions, cellular expression in testis, method of detection, expression in other tissues, role in spermatogenesis have been discussed. [Source https://www.proteinatlas.org/] [accessed on 31st January 2018]. (DOCX 48 kb)
Genes (30): AKAP17A ASMT ASMTL CD99 CDY2A CRLF2 CSF2RA DAZ3 DDX3Y EIF1AY GOLGA6C GOLGA6L7 GTPBP6 IL3RA KDM5D NLGN4Y P2RY8 PCDH11Y PLCXD1 PPP2R3B RBMY1A1 SHOX SRY TBL1Y TGIF2LY TMSB4Y TSPY1 UTY VAMP7 ZFY
